Gene lists read by software from the paper's tables and supplementary files (Rummagene). Names were converted to human gene symbols, whatever the organism studied; row order is not kept.

Genes (26): LIPG, SLC22A3, SIK3, LIPC, APOA1, LCAT, NKPD1, SMARCA4, APOB, ABCA1, PLA2G12A, LDLR, CLPTM1, PDE3B, ANGPTL8, ANGPTL3, APOA5, ABCG5, NR1H3, CETP, ZNF229, APOC3, SCARB1, SIDT2, LPL, PCSK9
Column: 41588_2026_2705_MOESM4_ESM.xlsx-STable_15-Supplementary_Table_15_Estimated_signed_heritability_by_genetic_sex_for_the_top_10_genes

Genes (234): ADGRG5, ANGPTL8, MYBPHL, ZNF285, NECTIN2, BCAM, ANKRD31, FBXL19, CES2, CNN1, CLPTM1, DGAT2, APOB, MT1M, NR1H4, TUT7, ALX3, ADH1B, CCDC121, SIK3, HPR, CCL22, ANKRD23, BRI3BP, DNAH1, SBNO2, ALB, DAGLA, MRO, SHBG, CES3, PLCB3, RABEP1, CD300LG, ZNF222, PLG, APOA1, PLTP, BBS2, UGT2B7, ANKDD1B, AXL, TNXB, LRP1, DAGLB, EFHB, ADCY6, APOE, POM121, SYPL2, KRI1, BEST1, ALAS1, SLC33A1, ZNF229, SLC22A2, COL11A2, DGKZ, ZNF292, TOMM40, CAD, VARS1, CYP2W1, PLIN4, ZGLP1, PLIN1, SCARB1, HLA-DRB1, OR13C8, DHX38, SLCO1B3, TRIM54, SLC30A3, LCAT, TPD52L2, ABCA6, GALNT2, EPOR, TAP2, SNX8, ABCG5, FBXW5, NSFL1C, CREB3L1, CCHCR1, RIPOR1, ANGPTL3, NPC1L1, ASB16, SPATA31H1, KIF1C, SLC25A30, ANGPTL4, GAS6, RRBP1, CBL, PTPRJ, NEK7, NUP93, PCSK7, TSBP1, GMEB2, HP, CEACAM20, ZNF224, PCK2, CMKLR1, JAK2, DNM2, PCSK9, GPAM, ITIH4, LPL, SLC30A10, CELSR2, ZNF19, NR1I3, CSGALNACT1, CPT1A, BCL3, NKPD1, ERFL, NEURL2, POR, MT1B, PDE3B, TMEM214, PPP1R13L, ATG4D, EIF3G, LIPG, DGKI, ERCC1, PYGM, NT5DC2, SLC25A42, TM6SF2, ZBED4, SIDT2, ELMO2, HROB, PSRC1, TLR9, ABCA1, RP1L1, ZDHHC1, FCGRT, NR1H3, TMEM120B, CHLSN, HMGCR, AMIGO3, TIMD4, INSR, GLTPD2, BCL7B, PKD1L3, MLXIPL, GIGYF1, BRAP, MPP3, AGBL5, SEMA3G, MFHAS1, NLRC5, TNFRSF10A, SRM, CARM1, COL18A1, ASGR1, ZNF646, LIPC, PCK1, CFI, SH2B3, PPARA, NOTCH4, ABCG8, ZPR1, SNX17, SLC12A5, UBR2, POLR1G, SMARCA4, CFAP65, BABAM2, PLPPR2, KANK2, ECSCR, TRIM50, PHF7, ATL2, RARA, CETP, PLEKHH2, ZNF404, SLC12A3, SLC22A3, MT1G, IGF2R, GCKR, STAB1, PPP1R37, CD36, CADM4, APOA5, NR5A2, FGB, CREB3L3, ARF5, PVR, FBRSL1, BAP1, APOC3, DOCK6, CCDC70, RAPGEF2, LDLR, HLA-DPB1, HPN, TRAPPC6A, NISCH, CKAP5, CPNE2, PPARG, KEAP1, RBKS, ZNF180, PLA2G12A, USP4, EXOC3L2, CHD3, ACACB, NDRG2
Column: 41588_2026_2705_MOESM4_ESM.xlsx-STable_18-Supplementary_Table_18_Gene-level_heritability_estimates_for_three_lipid_phenotypes

Paper: PMC13553284
